Gene lists read by software from the paper's tables and supplementary files (Rummagene). Names were converted to human gene symbols, whatever the organism studied; row order is not kept.

Genes (8): ATP5F1A, MT-CO1, NDUFB8, PPARGC1A, SDHB, UQCRC2, UQCRFS1, VDAC1
Column: 41467_2024_52276_MOESM8_ESM.txt--Target

Paper: PMC11408498
